Paper: PMC10520540 (part 2 of 3)
Gene lists read by software from the paper's tables and supplementary files (Rummagene). Names were converted to human gene symbols, whatever the organism studied; row order is not kept.

Column: mmc8.xlsx-Table_S7A_Slingshot_clusters-Unnamed_4
Genes (670): RUNX1, CEP55, CTSW, BARD1, CLDN15, CCDC50, CD34, CD38, IGF2BP2, TSC22D3, FUT7, CENPM, CDCA4, PPFIBP1, KIF20B, TGFBR2, LY86, ATAD5, FANCG, PIF1, CPXM1, KIF2C, GGH, ACOT11, HOXA5, MINDY2, CDCA5, IL18, TACC3, BRCA1, LMO4, FCGRT, MEX3B, GPAT3, POLQ, TRIM24, CCDC18, RUNX3, LPP, PLCG2, MSRB3, CDCA3, MED13L, HMGA2, RBPMS, UBE2T, CSF3R, CENPH, VPREB1, CAVIN1, CORO1C, CDKN1C, ESCO2, CKAP2L, GLIPR1, LEF1, ESAM, EMID1, CDC25C, RAPGEF2, KCNK17, LGMN, DSG2, MFAP2, SGO1, ARPC1B, PRSS57, TZMP1, CD33, GALNT6, COL5A1, SPAG5, TNFAIP8, GIMAP7, TMED3, TIE1, FBXO5, HTR1F, PHACTR1, PCBD1, DENND6B, TESPA1, LRMDA, CKS2, S100A6, TOP2A, SAE1, TMEM205, KNL1, HOXB2, CD164, FAM111A, KIF23, CIT, CASP3, CD84, NDC80, NLRP1, TMEM163, NEGR1, TOX, MANSC1, KPNA2, TRH, CST3, CENPF, SAMHD1, CD3E, SOCS2, TUBA1C, DUSP6, CAST, DEPDC1B, SERPING1, ITGB7, EPSTI1, PAK1, MCM3, SFMBT2, FOS, TASL, DSN1, DEPDC1, RFC4, CKAP5, LAPTM4B, HLA-DMB, KIF17, MAPKAPK2, MECOM, ALDH1A1, PARP8, MGST1, BAHCC1, KIT, LMO2, FYB1, MARCKSL1, MYCT1, ITGB3BP, RUNX2, GIMAP1, BLVRA, YEATS4, NME3, MCL1, CHAF1A, PDE6G, FCER1G, POU2F2, FAM111B, FANCD2, IFI6, MAD2L1, CCNB1, SPDL1, TNFSF13B, DDB2, SSBP4, TARBP1, ABHD14B, CCDC69, CDC45, PLEK, SIL1, TMEM106C, DTYMK, NRGN, TNFRSF18, PGM2L1, ADAM8, ATP1B1, SLC39A3, RRM2, SMC2, ICA1, C21orf58, VAT1, NCAPD2, NUF2, COTL1, NIBAN3, KIF20A, CENPK, ARL4C, FHL3, NCAPH, KIFC1, F2R, PTPN7, CENPU, HLA-DOA, GRINA, KDM5B, BLNK, FCHSD2, FAM107B, CFAP68, RTKN2, ACY3, LTC4S, PLIN3, CAMK1D, TFEC, SAT1, TNNI2, NOTCH1, SHCBP1, PHACTR2, IER2, MFGE8, TFPI, BUB1B, PRC1, ATP8B4, DST, SVOPL, FSCN1, CCNF, ATAD2, SORBS3, SH2D1A, XRCC2, ADGRG5, IL1B, IFITM3, CRYGD, NRIP1, KLF6, DNPH1, MEST, MYB, IRF8, MAST4, USP53, STAB1, TEC, HCST, PDLIM1, GPR146, FAM43A, CENPN, MS4A7, CIB2, RMI2, BUB3, SMARCA2, SPTBN1, ZNF33B, RPA3, TSC22D1, SMC4, FAM117A, OBSL1, RHOH, RAP1GAP2, ARHGAP22, ELK3, TEX30, NEK2, PIM1, IRAG2, PROCR, GNG11, GPSM2, LDOC1, FLT3, CD4, BCL2, RAB27B, MYO1F, CHEK1, CD3D, CLSPN, AURKB, MX1, LDLRAD4, RAD21, CREG1, ADAM28, TCF7L2, H1-0, SH2D3C, IFITM1, SCPEP1, UGCG, FEN1, HDAC9, DNAJC9, EMCN, CPNE2, MCM10, GPC2, ORC6, TNRC18, RACGAP1, CKAP2, SAMSN1, ISG15, IFI44L, FADS1, LITAF, BRCA2, CYSLTR1, IFI27L2, EZH2, OXA1L, GBP4, MKI67, RRM1, CRHBP, MEIS1, PPP1R15A, STAT1, GSN, LILRB2, NFKB1, CCNB2, PPM1K, CEP70, H2AX, ANXA5, BEX3, HVCN1, CTNNA1, HMMR, TESC, DHFR, PRF1, UQCC2, INPP4B, NKG7, LCP2, SERPINB8, SPC24, SSRP1, MDK, CD2, TLE3, KLF2, NIN, HJURP, RFC3, ADGRG6, CIP2A, KNSTRN, SEMA4D, KIF15, PDE7A, MAGED2, MYH10, GSE1, GNAI1, TIMP1, UBE2S, ITPR2, DBF4, NPDC1, ADGRG1, GATAD1, PROM1, SLC40A1, TUBA4A, CDC20, TTF2, NFE2L3, TYROBP, JUNB, PBX1, SPIB, IFTAP, RAB11FIP1, CTBP2, TAGLN2, CD109, B3GNT2, CKB, INCENP, CFH, DGKA, TFRC, FOXM1, MAPK12, BLM, PRR11, CYBB, NSD2, HOPX, PTMS, TGFBRAP1, ERG, ANK3, STING1, CD37, CDKN3, PHGDH, RAMP1, KIF14, CDKN2D, MEF2D, RRBP1, LIMS1, ZNF467, CAT, ZMYND8, SLA, ASPM, KCNE5, HMGN5, ANAPC11, MGME1, CLEC2B, TCF7, TPX2, PTTG1, HELLS, CD96, CCNG2, PLAGL1, GPR174, SYTL4, GCSAML, VAMP5, HDAC7, IRF2BP2, TCEAL4, STIL, HOXB3, NEIL3, JCHAIN, TRIM8, DLGAP5, EVA1B, CSRP1, RAB13, NFKBIZ, ZBTB16, PTPRC, SPOCK2, CENPE, COBLL1, DIAPH3, RGS10, BEX2, DIPK1B, TUBB4B, IL27RA, ADA2, ITM2A, DNMT3B, MEF2A, STAT5A, CTSD, CCNA2, HOXA9, CEP152, IQGAP2, NCAPG, OPTN, CHST13, NBL1, CALN1, LYN, SKA3, CEBPB, FANCI, DSCC1, HEMGN, DDIT4, MASTL, SMIM14, CENPA, EMP3, ANP32E, ZWINT, CYTH4, TNFAIP2, CD82, E2F8, NUSAP1, PCNA, CDK5RAP2, NPM2, CYTL1, TTK, CD7, IDS, HLF, RIPOR2, HSPB1, HERPUD1, TROAP, ZMAT1, ALDH2, MXD3, PREX2, NCAPD3, HSPA1A, DUSP1, DACH1, PHF19, RUFY3, TNFSF10, PKMYT1, AFF3, SLFN13, PLK1, ZBTB8A, SMIM10, VASP, PSRC1, MTSS1, CMBL, TIMP3, PRSS2, KDM6B, KIF4A, MGLL, CD63, MMRN1, GPT2, ZNF66, TAOK3, SPC25, CALCRL, BNIP3L, EGR1, RDX, AURKA, ZFP36, HIRIP3, GCHFR, GATA3, MYBL2, KIF18A, GATA2, EMB, SGO2, CCDC14, ID2, FOSB, CNN2, USP1, ARL4A, UBE2F, BST2, PRAM1, MND1, CLEC9A, ARL6IP1, TIMELESS, GMNN, HOXA3, CTSZ, LAMTOR1, CDT1, PCLAF, JARID2, MLLT3, ASF1B, UGT3A2, LIG1, CTCF, HLA-DQB1, RHOC, HLA-DRB5, RABGAP1, SERINC5, ANLN, RNASE6, MRPL33, ARID5B, SERPINE2, SKAP1, XAF1, KIF11, DAB2, HSH2D, PPM1F, LPIN1, FGD5, ARHGAP11A, AVP, PSAP, MS4A4A, C12orf75, LRBA, NAALADL1, SUZ12, MLC1, JAML, RAD51AP1, ABLIM1, GLUL, NFE2, HLA-DQA2, UROD, SLC35D2, SH3BP5, SMC1A, AAK1, TNFRSF4, JUN, LCK, ITGAL, MYCN, GTSE1, GNAQ, ANXA1, NFIL3, UBE2C, CPAP, ARHGAP11B, IRF7, NFIA, TTN, IDH3A, NPR3, MBOAT7, CNN3, CASP6, NKAIN2, YBX3, FXN, KRT18, BRIP1, CDCA2, CDCA8, SORL1, CDC6, KIF22, BUB1, IRF9, ANGPT1, FLNA, CEBPA, HLA-DQA1, ITGA6, SPNS3, CAVIN2, CENPW, SCN9A, CKS1B, CCDC141, MELK, IL3RA, ZYX, TK1, PLD4, EHD2, CDK1, CCDC34, FXYD6, FBXO43, SUCLG2, CEP78, TXNIP, POLD3, ST8SIA6, BIRC5, HMGXB4, NCAPG2, PTPN6, LGALS1, NCF1, ZNF217, MCM7, DAPK1, NT5C3A, S100A11

Column: mmc8.xlsx-Table_S7A_Slingshot_clusters-Unnamed_8
Genes (607): ANXA1, HLA-DRB5, DDX39A, PRR11, TRIM24, SSRP1, NFKBIZ, CDKN3, DST, HLA-DQA1, PCNA, BST2, GLUL, KIFC1, PPP1R15A, CKS2, CKB, CNN2, BUB1B, E2F1, MAN1A1, ZMYND8, DUSP6, MANSC1, RFC4, NBL1, SYTL4, PREX2, CDC20, AFF1, LPIN1, DSCC1, CCNB1, MFGE8, JPT1, RRM1, IL27RA, NDC80, H1-0, MFAP2, STING1, POLD3, PTPRC, SCN9A, BNIP3L, MYCN, NFIA, CREG1, CENPU, TK1, MCM7, SYNE3, CEP152, CMBL, CENPF, JCHAIN, ADGRG6, SKAP1, SPC24, EVA1B, MAST4, RGL4, DBN1, IRF2BP2, ACY3, UBE2T, TMEM163, PROM1, TROAP, CCDC81, CENPH, UBE2C, LCP2, SAE1, KNL1, STIL, CDC25C, FXYD6, MYBL2, CSRP1, TTF2, TRIM8, DNAJC9, DACH1, MX1, GLIPR1, CEP78, E2F8, IFI6, SERPING1, FANCG, NFE2, DIAPH3, HTR1F, NSD2, CEP55, HELLS, CENPW, HOXB2, CEP135, DNPH1, CLDN15, CLEC2D, FCGRT, ETS1, CDCA2, SAT1, TXNIP, PDE6G, ABLIM1, LIG1, KIF20A, CD37, TSC22D3, NCAPH, SERPINE2, CLEC9A, CAST, PRAM1, TAOK3, GCSAML, CSF3R, CDCA5, MYCT1, FOS, FHL3, MYLK, ANK3, YEATS4, LRBA, XRCC2, CCDC69, PPM1F, ARL6IP1, CCDC167, CCDC18, NCAPG2, HSPB1, RMI2, NRXN2, PHACTR1, IQGAP2, ISG15, ADAM8, GATA2, TUBA1C, CYGB, ALDH2, CTBP2, TFPI, CTNNA1, MBOAT7, SH3BP5, SKA3, HLA-DQB1, MCL1, FANCD2, HLA-DMB, UTRN, CDT1, SMC4, CAMK1D, PTTG1, CD79B, CD164, NIBAN3, EBF1, XAF1, ABHD14B, GNG2, IL1B, TTK, ATP1B1, MAPK12, S100A11, TIMELESS, CD22, CSGALNACT1, NRIP1, AVP, TMEM205, KIF11, MAGED2, NEGR1, TMEM106C, MXD3, FBXO5, ERG, HLA-DQA2, SLC43A2, LAPTM4B, ZBTB8A, ANGPT1, NCAPD2, IER2, KIF22, BEX2, NPDC1, CTSW, CCND3, SAMSN1, DBF4, CPXM1, TIE1, MSRB3, NUSAP1, MDK, PIF1, RACGAP1, SMC1A, POLQ, BLVRA, MKI67, RTKN2, TCEAL4, MASTL, NAALADL1, TOP2A, GNAI1, NLRP1, LDOC1, CDCA3, HLA-DOA, ELK3, IFI44L, ESCO2, CFAP68, PROCR, FOSB, BEX3, FYB1, STAB1, RHOC, CD63, SH2D3C, NCAPG, HMGXB4, TNFRSF4, KIF23, DGKA, VPREB3, NRGN, GALNT6, CDCA4, ALOX5AP, JAML, KLF2, GIMAP1, ATAD2, CLIP2, MLLT3, HOPX, CDC6, AURKB, LDLRAD4, NPM2, CTSD, AAK1, ASPM, ZNF467, ADAM28, PDE7A, IL7R, MECOM, ITGB3BP, ACOT11, BLNK, YBX3, PMAIP1, SMC2, COL5A1, RAB27B, CDK5RAP2, RFC3, ZCCHC7, FANCI, CD4, STK17B, RGS10, ICA1, CRYGD, TESC, SIL1, GNG11, CTCF, CD72, OPTN, CDK1, DDIT4, FADS1, TCF7L2, NT5C3A, HSH2D, CST3, AFF3, KRT18, RDX, UROD, ITGA6, PCBD1, DIPK1B, SLC39A3, NOTCH1, ANLN, CKAP5, NCAPD3, SYNGR1, RUNX1, GMNN, RRBP1, ARHGAP22, CPNE2, PSAP, PXK, OXA1L, HLF, PTPN7, SORBS3, DLGAP5, ASF1B, RAD51AP1, MELK, NME3, CD33, HMGA2, MEST, RFC2, ITGAL, ADA2, FSCN1, RAD21, DSN1, ZNF33B, BARD1, DNTT, TTC7A, PIM1, EZH2, RAG1, LIMS1, NEIL3, RAB13, MCM3, SHCBP1, GTSE1, IDS, LTC4S, KIF2C, HSPA1A, HOXA5, KIF15, ARHGAP11A, UBE2S, PRC1, BRCA1, ZYX, CARHSP1, MCM10, S100A6, LRMDA, MGME1, ARL4C, MYH10, MAD2L1, CKAP2, IFITM3, JARID2, UQCC2, AURKA, CD96, TARBP1, TGFBRAP1, BIRC5, SPTBN1, B3GNT2, BRCA2, TNFAIP2, PCLAF, MND1, SMARCA2, ID3, FOXM1, ST8SIA6, CHAF1A, ATP8B4, PHGDH, MYC, FXN, FAM111B, DEPDC1, CALN1, ORC6, CENPA, NFE2L3, NUF2, TNRC18, CALCRL, GATAD1, FBXO43, CHEK1, BCL2, HOXA9, LEF1, HMGB3, PLK2, SERINC5, TMED3, ANAPC11, ZNF217, SEMA4D, RAG2, SH3KBP1, PDLIM1, DUSP1, FEN1, FGD5, TNFSF10, CD34, RIPOR2, LMO2, TNFRSF18, CIP2A, JUNB, USP53, C21orf58, RPA3, CCDC14, HCST, TIFAB, ESAM, CYTL1, CHST13, HIRIP3, IGF2BP2, BUB3, IFTAP, PRSS2, CAVIN1, STAT5A, INPP4B, CFH, CCNF, GINS2, SPDL1, PTMS, VAMP5, RUFY3, SLC35E3, INCENP, ATAD5, IDI1, CLSPN, SPC25, NKAIN2, BUB1, MGST1, DEPDC1B, CENPK, KPNA2, CAVIN2, TNFSF13B, F2R, SKA2, PLK1, CDC45, FAM107B, CENPN, TESPA1, VPREB1, UBASH3B, SVOPL, SMIM10, SUZ12, DDB2, OBSL1, ZWINT, CDCA8, HOXB3, KIF14, MEF2A, SGO1, GGH, CCNB2, TFEC, CXCR4, ANXA5, KIF18A, SGO2, CD109, NPR3, CKAP2L, RBPMS, CYCS, DSG2, IL18, SLC35D2, CCDC34, PPFIBP1, CIITA, LPP, KNSTRN, JUN, GBP4, ALDH1A1, TSC22D1, USP1, PHACTR2, CYTH4, ARHGAP11B, NEK2, BRIP1, CEBPB, CCNA2, TPX2, LYN, PRKCE, CKS1B, ADGRG1, PSRC1, DAPK1, PKMYT1, RABGAP1, LMNB1, EMCN, DHFR, SPOCK2, EMB, ZFP36L1, LILRB2, KIF4A, VASP, KIF20B, CRHBP, TIMP3, CMTM8, LRRC75A, ZMAT1, ARPP21, TUBB4B, TACC3, SLFN13, SMARCA4, CNN3, DTYMK, EGR1, SPAG5, GIMAP7, SOCS2, POU2F2, BAHCC1, FLT3, LAMTOR1, PHF19, PLCG2, H2AX, KIT, CD38, BANK1, GPSM2, TIMP1, PLXNC1, FAM43A, RAPGEF2, ZFP36, UMODL1, MTSS1, CENPM, HEMGN, CHCHD10, HOXA3, ARL4A, SUCLG2, GPAT3, PAG1, TTN, EPB41L2, GPR146, PLAGL1, CIT, BLM, MED13L, SUCNR1, GRINA, CD79A, CPAP, MMRN1, PBX1, MGLL, CENPE, C12orf75, FAM111A, TUBA4A, KLF6, FBXW7, EHD2, FAM117A, HJURP, ANP32E, HMMR, TAGLN2, GCHFR, RRM2, MAP1A, HMGN5, MEIS1, SSBP4, SFMBT2

Column: mmc8.xlsx-Table_S7A_Slingshot_clusters-Unnamed_12
Genes (566): BRCA2, PRC1, MEST, HSH2D, DACH1, TTN, DIAPH3, CD34, CCDC34, MXD3, STAB1, B3GNT2, PTTG1, ATP8B4, GIMAP7, RAD51AP1, CST3, ERG, RAPGEF2, H1-0, IER2, MAN1A1, CCNB2, TCEAL4, AURKA, CENPF, HIRIP3, KIFC1, HMGN5, EZH2, MGME1, HLA-DQA2, CEP55, INCENP, BLM, BRCA1, PCBD1, DSN1, STIL, GNG11, TMED3, KPNA2, MCM3, TNFRSF18, SUZ12, GCHFR, CD63, SLC35D2, IRF2BP2, DSCC1, PTPRC, NCAPH, MLLT3, MSRB3, CTBP2, SMC2, KIF22, HTR1F, CNN2, FAM43A, CAST, DDIT4, MYCN, TTK, BEX3, BRIP1, KLF2, IL18, MECOM, TARBP1, ANGPT1, ALDH2, DEPDC1B, HMGXB4, ABLIM1, TIE1, H2AX, PDE6G, RDX, UBE2C, IFI6, CD96, EHD2, GLUL, CHAF1A, ESAM, HOXA5, ANK3, ORC6, TIMP1, MDK, POLQ, JCHAIN, MCL1, FLT3, BEX2, UROD, NAALADL1, NCAPG2, PLK1, CIITA, LRRC75A, KIF20B, KLF6, TCF7L2, ARHGAP11A, VPREB1, HOXB3, RRM2, CDCA4, HJURP, JAML, PBX1, CAVIN2, SLC39A3, SLC43A2, IFITM3, BIRC5, NCAPD2, TRIM24, PHF19, BUB3, GGH, FYB1, TUBB4B, CDT1, DNPH1, LRMDA, MYH10, ANXA1, ITGB3BP, CCDC14, DAPK1, NBL1, BLNK, HOXA9, TNRC18, NCAPD3, GBP4, NCAPG, SUCNR1, GTSE1, LDOC1, MASTL, PSRC1, NEK2, DIPK1B, ALDH1A1, NPM2, NPR3, HLA-DMB, CKS2, STING1, CLEC9A, PLXNC1, COL24A1, ARPP21, XRCC2, PTMS, CHST13, FHL3, SYTL4, PROCR, NME3, HOPX, DUSP1, ASF1B, SPTBN1, ARL4C, ADAM8, HSPB1, S100A11, S100A6, IDS, GPSM2, SPC25, KIF18A, CAMK1D, FXN, MKI67, SVOPL, ADGRG1, HOXA3, RTKN2, COL5A1, SAT1, SLFN13, RACGAP1, ZYX, STAT5A, RIPOR2, ITGA6, CDC25C, IL1B, MEF2A, NEIL3, FSCN1, DDB2, ESCO2, EMB, CPXM1, CCDC69, NFIA, PTPN7, CAVIN1, CREG1, FAM111B, CENPM, FGD5, RABGAP1, RAD21, BUB1, CHEK1, YEATS4, CKAP2, EVA1B, FBXO5, LCP2, KRT18, POU2F2, KIF4A, TESC, SGO1, E2F8, UBASH3B, JARID2, GATAD1, CTSW, OBSL1, MAP1A, MGST1, RAG1, UBE2S, LILRB2, ANAPC11, CD79B, RUNX1, GPR146, CD164, TTF2, TGFBRAP1, HELLS, FXYD6, IQGAP2, TUBA1C, PPM1F, PIF1, BST2, MANSC1, LPIN1, PHACTR1, MTSS1, CD4, F2R, ADGRG6, DHFR, PRAM1, HLA-DOA, TMEM163, OXA1L, DST, RFC4, PIM1, PSAP, TOP2A, AFF3, MYLK, FOS, CDC20, RMI2, MYBL2, HLA-DQB1, KIF14, ELK3, ETS1, LMNB1, CFH, IFI44L, LIMS1, ZNF33B, BCL2, DEPDC1, FBXW7, STK17B, ANP32E, SERPING1, CPNE2, CENPA, CCNB1, TMEM205, NLRP1, MCM7, TMEM106C, MED13L, CTSD, CYTL1, EMCN, FAM117A, PPP1R15A, EGR1, UMODL1, DLGAP5, NIBAN3, HSPA1A, CIT, RAB27B, CENPE, JUN, IL27RA, PRSS2, SMC1A, ACY3, MAPK12, CCNA2, ARL4A, CTCF, CMBL, SPC24, RAG2, MFGE8, NOTCH1, TROAP, CD37, ITGAL, MAST4, CD109, MMRN1, ZWINT, CALN1, KIF20A, RRBP1, MGLL, CKB, CCNF, HLA-DQA1, FANCI, CDKN3, CPAP, YBX3, SGO2, NUF2, USP53, SPDL1, USP1, ANXA5, IL7R, ARHGAP11B, JUNB, SAE1, ATP1B1, FBXO43, MEIS1, GNAI1, TNFRSF4, RPA3, UQCC2, CLSPN, TNFSF10, TK1, CENPU, CDC45, UTRN, LTC4S, CEBPB, NFKBIZ, TSC22D3, GALNT6, MCM10, TPX2, TAOK3, RRM1, ID3, ABHD14B, DNAJC9, PLAGL1, CDCA8, LDLRAD4, CSRP1, SHCBP1, NUSAP1, PPFIBP1, GPAT3, SH3KBP1, ATAD2, MYCT1, TNFAIP2, CENPW, VAMP5, CSF3R, SSBP4, MAD2L1, TTC7A, SH2D3C, HLA-DRB5, SSRP1, CEP152, BLVRA, NEGR1, CDCA3, PAG1, MBOAT7, AVP, OPTN, DSG2, CENPK, CALCRL, NFE2, SMC4, KNSTRN, RGS10, IFTAP, ZFP36, DUSP6, SMIM10, NPDC1, KIT, CLIP2, CD38, AFF1, RBPMS, CKAP5, LYN, HEMGN, ZBTB8A, ICA1, KIF15, MAGED2, NDC80, PDE7A, ATAD5, CCDC18, NSD2, GRINA, ZMYND8, MX1, MFAP2, TAGLN2, CDCA5, MELK, ZNF467, ACOT11, TRIM8, PRR11, TIMELESS, POLD3, ST8SIA6, CIP2A, CKS1B, CYGB, PREX2, CD33, RUFY3, TESPA1, SKA3, CRHBP, VASP, SH3BP5, RFC3, DGKA, ARHGAP22, SUCLG2, PKMYT1, TXNIP, CD79A, CTNNA1, CDK5RAP2, RGL4, KNL1, AAK1, GLIPR1, CDC6, VPREB3, ANLN, SPAG5, SEMA4D, LRBA, CRYGD, TSC22D1, FANCD2, CENPH, BUB1B, ZMAT1, TFPI, NRXN2, ASPM, GCSAML, DTYMK, ZNF217, FANCG, GATA2, SOCS2, KIF11, TFEC, HLF, TUBA4A, ZCCHC7, AURKB, BAHCC1, SKAP1, ADAM28, BNIP3L, BARD1, KIF2C, GIMAP1, DNTT, CKAP2L, NFE2L3, IGF2BP2, PROM1, FOSB, KIF23, HCST, LAMTOR1, HMGA2, MND1, SERPINE2, CNN3, NKAIN2, GMNN, NRGN, SAMSN1, FAM111A, CDK1, CLDN15, LPP, CYTH4, TIMP3, SIL1, C21orf58, TNFSF13B, XAF1, PHGDH, CENPN, EBF1, CEP78, FEN1, DBF4, UBE2T, LAPTM4B, SFMBT2, INPP4B, LMO2, HMMR, SPOCK2, PHACTR2, LIG1, ISG15, PLCG2, ARL6IP1, NRIP1, TACC3, SMARCA2, RAB13, CDCA2, PCLAF, SCN9A, ADA2, CFAP68, RHOC, PCNA, FOXM1, HOXB2, FADS1, NT5C3A, SORBS3, FCGRT

Column: mmc8.xlsx-Table_S7A_Slingshot_clusters-Unnamed_16
Genes (569): HELLS, HCST, SH2D3C, BUB3, CENPU, RBPMS, IFI44L, ARHGAP11A, BLNK, CENPK, FBXW7, PRR11, MYCN, PDE7A, ETS1, PDE6G, SLC35D2, GGH, MBOAT7, CD37, TCEAL4, PAG1, SVOPL, KIFC1, ADAM28, HMGA2, RIPOR2, LAPTM4B, KIF23, UBE2T, FAM111B, UQCC2, SLC39A3, KIF14, GPR146, CENPH, NLRP1, LRMDA, HOXA5, NRXN2, ORC6, NFE2, ANGPT1, TARBP1, KIF20A, NRIP1, KIF4A, KIT, SUCNR1, HLA-DMB, TUBA4A, DAPK1, KIF11, NKAIN2, ICA1, HLA-DOA, DUSP6, CD96, PRC1, COL5A1, ANXA5, TIMP1, LRBA, DLGAP5, CLDN15, ATP1B1, RHOC, AAK1, IL18, VASP, INCENP, CALCRL, UROD, PTPRC, BIRC5, PREX2, NPM2, TMEM106C, RUFY3, DIPK1B, CD79B, CDKN2D, CLSPN, FAM43A, CYTL1, KLF6, TNFAIP2, BUB1B, GIMAP7, BUB1, CDCA5, TMEM163, EHD2, JARID2, INPP4B, XAF1, SMARCA2, USP1, STAB1, CENPW, BNIP3L, CDCA2, SSRP1, PBX1, CDT1, RACGAP1, PHGDH, MGME1, ANP32E, RAD51AP1, GNG11, BEX3, PCNA, MELK, CDKN3, NEIL3, LIG1, CD164, HLA-DRB5, UTRN, TNFSF13B, CEP78, POLD3, UBE2S, ABLIM1, GRINA, BRIP1, CST3, PLXNC1, LIMS1, GLIPR1, ZMAT1, ZFP36, MCL1, UBE2C, DSN1, ARL4C, STAT5A, CEP55, CD69, ITGAL, TIMP3, C21orf58, ARHGAP22, RAPGEF2, HOPX, SKA3, MCM10, NCAPG, CLEC9A, CD109, PHACTR1, RABGAP1, CHEK1, RAD21, SYTL4, CENPE, FEN1, CEBPB, FOS, SPC25, KIF15, CCDC34, KIF20B, SMC4, CCNA2, MASTL, HJURP, ITGA6, FADS1, CKAP5, CPNE2, SFMBT2, SOCS2, SHCBP1, CNN3, ZYX, SH3BP5, GLUL, CHAF1A, ERG, TXNIP, PCBD1, NUF2, TOP2A, LRRC75A, LPP, TIE1, RPA3, TMEM205, MSRB3, HLA-DQA2, MX1, CRHBP, TNFRSF4, ZNF467, MAD2L1, USP53, TUBB4B, YBX3, CD4, TTK, CIP2A, JAML, STK17B, BLM, CCDC14, TNFSF10, LILRB2, C12orf75, TFEC, CYGB, DDB2, XRCC2, OXA1L, HOXB2, CKB, PIM1, TIMELESS, FLT3, LTC4S, ZNF33B, CCNB2, TGFBRAP1, MAGED2, NAALADL1, TESC, TRIM8, CDK1, CDCA3, MCM3, MEIS1, CDCA4, IDS, KNSTRN, TPX2, MFAP2, HMMR, DEPDC1B, CENPA, JPT1, HTR1F, NME3, PROCR, ELK3, TESPA1, LMO2, SKAP1, IRF2BP2, DBF4, CTNNA1, RUNX1, MDK, FBXO5, BRCA2, H2AX, IL27RA, KNL1, DACH1, SAMSN1, ACY3, HLF, ISG15, CTSD, RDX, CKS2, FCGRT, IFTAP, MAPK12, PPFIBP1, SGO2, CKS1B, KIF22, RTKN2, HSPA1A, TROAP, CSF3R, KIF2C, GCSAML, PLK1, PROM1, AVP, ADGRG6, CENPN, PRSS2, ZCCHC7, B3GNT2, CXCR4, GALNT6, PLAGL1, CIITA, CKAP2L, HLA-DQA1, TAGLN2, CSRP1, RRBP1, MGLL, NOTCH1, EMCN, MEF2A, PHACTR2, NSD2, IL7R, TK1, NCAPD2, FAM111A, CDC6, OBSL1, HSPB1, NPR3, S100A11, BST2, DDIT4, FOSB, NEK2, CENPM, NFE2L3, DHFR, CTBP2, RRM1, PTMS, KLF2, CDC25C, BAHCC1, BCL2, PHF19, GNAI1, SGO1, NCAPD3, PPP1R15A, UBASH3B, GMNN, STING1, IER2, GBP4, SORBS3, HIRIP3, HMGXB4, DGKA, RFC4, PSAP, CDC45, EVA1B, TSC22D1, PSRC1, MKI67, VPREB3, BLVRA, ZBTB8A, NIBAN3, TUBA1C, ANK3, ZMYND8, SEMA4D, HLA-DQB1, ALDH1A1, CKAP2, NCAPH, CPAP, LPIN1, FXYD6, OPTN, PIF1, RAG1, GCHFR, CRYGD, DIAPH3, ASF1B, DNTT, DSCC1, GTSE1, MEST, PTTG1, ARHGAP11B, DST, SH3KBP1, AURKB, HEMGN, ID3, FAM117A, MYLK, JUN, CDCA8, SLFN13, CD38, KPNA2, CYTH4, CPXM1, IL1B, MECOM, PRAM1, RGS10, LAMTOR1, SPAG5, CCDC69, MYCT1, MGST1, MYH10, ANXA1, EBF1, CD79A, SPC24, CAST, NBL1, HSH2D, SLC43A2, KIF18A, ATAD5, SERPINE2, NDC80, ATP8B4, AFF1, RAB13, YEATS4, TMED3, ADGRG1, TACC3, DUSP1, SPOCK2, TNRC18, CMBL, ADAM8, CFH, ANAPC11, CTSW, RFC3, DSG2, CALN1, JUNB, BRCA1, EGR1, GIMAP1, CEP152, TAOK3, CAVIN1, UMODL1, STIL, SERPING1, NT5C3A, LDLRAD4, ALDH2, HOXB3, BEX2, FSCN1, PMAIP1, TSC22D3, FANCI, CIT, GPAT3, VAMP5, SMC1A, NFKBIZ, NEGR1, ASPM, SCN9A, LYN, CD63, LCP2, SUCLG2, GPSM2, MAST4, MANSC1, SPTBN1, MAP1A, MCM7, ZNF217, ARL4A, ABHD14B, SPDL1, JCHAIN, DNPH1, BARD1, IQGAP2, NRGN, SMIM10, CHST13, PTPN7, AURKA, CCNF, NPDC1, S100A6, POU2F2, GATA2, ESCO2, H1-0, TCF7L2, CNN2, SAT1, SSBP4, MAN1A1, KRT18, FANCD2, ADA2, CREG1, NUSAP1, CAMK1D, RAB27B, E2F8, TTC7A, NFIA, ATAD2, CCNB1, RRM2, FHL3, CLIP2, RAG2, MND1, MMRN1, SMC2, SAE1, AFF3, IGF2BP2, ST8SIA6, EMB, FANCG, ANLN, CAVIN2, HOXA3, ESAM, MLLT3, PPM1F, PKMYT1, SUZ12, FYB1, GATAD1, LDOC1, FGD5, FXN, HMGN5, CDK5RAP2, FOXM1, MED13L, TRIM24, ZWINT, ARL6IP1, CDC20, SIL1, CD34, EZH2, DNAJC9, RMI2, HOXA9, IFI6, POLQ, CD33, TTF2, TFPI, TNFRSF18, IFITM3, PLCG2, MYBL2, DTYMK, CCDC18, VPREB1, CENPF, FBXO43, MFGE8, F2R, ITGB3BP, DEPDC1, PCLAF, MTSS1, TTN, MXD3, ACOT11, CFAP68, NCAPG2, RGL4, CTCF

Column: mmc8.xlsx-Table_S7A_Slingshot_clusters-Unnamed_20
Genes (617): GCSH, HSPA1A, MFSD1, ANXA1, GALNT6, ODC1, ADAM28, ESYT1, MYDGF, PLEK, RNASE2, KBTBD11, UQCRC1, ZNF385A, MCRIP2, SSBP4, SLC43A3, PSTPIP2, LYAR, CREB3L2, ZNF33B, MARCKSL1, ICAM3, TFPI, MEIS1, TIE1, TNRC18, OBSL1, SKAP1, ALDH2, NPDC1, SLC26A2, FHL3, SPNS1, UQCC2, ADAM8, PYGL, DACH1, PPM1F, LRBA, IQGAP2, SLC75A1, S100A6, ITM2A, LYZ, RUVBL1, MTHFD2, IL18, TCEAL4, ARHGAP22, VAT1, CAMK1D, MLEC, LRMDA, ERLIN1, NME3, ACTN1, MRTO4, GNAQ, NOP58, YIF1B, EMCN, FXN, FARSA, NIT2, INO80C, ALDH1A1, CPVL, ATP2A3, RHEX, NKAIN2, BEX2, S100A11, TRIM14, HLF, LCP2, NDUFB9, ZMYND8, HPGD, TXNDC17, MRPL4, IFITM3, IPO5, PBX1, RAB44, IL6R, UGGT1, MAPK12, TUBA1C, MANSC1, ICA1, ALOX5AP, ARL2, HGF, RNF24, ADAM15, MRPL3, ZNF609, OXA1L, ABLIM1, CENPV, B4GALT5, CEBPA, MLLT3, CEBPB, TESPA1, RFLNB, NIBAN1, CMSS1, ARID3A, CCDC88A, ZBTB8A, BOP1, DNPH1, SESN3, STAB1, ANGPT1, ALCAM, EVA1B, LMO2, SELPLG, SLC40A1, CNN3, PTBP1, ZNF521, TIMM13, COQ8A, FCGRT, LGALS1, IL1B, CAT, ARPC1B, EIF4G1, GNL3, FADS2, STT3A, HTR1F, RAB13, WDR43, BLVRB, ADGRG6, TUBA4A, CNN2, TGFBRAP1, LRRC59, CS, MYH10, SLC45A3, UROD, COL5A1, DCAF7, RAB32, DST, NENF, CSF3R, PIM1, GGCT, PHACTR2, NME4, FAH, TMEM163, EDEM3, MATK, COTL1, ZNF467, ZNF593, TFRC, NT5DC2, UNG, HDAC7, JUN, LPP, MRPL23, BEX3, PHB1, CEBPD, DIPK1B, MICOS13, CFD, LMO4, TSPOAP1, SEPTIN11, POLR2E, GPR146, CAMKK2, HLA-DQA2, CTBP2, PSMG1, NFIA, MTSS1, SYNGR2, POU2F2, TNFRSF4, TRIM8, NFE2L3, FOSB, SIL1, HOXB2, PHPT1, NDRG1, TAOK3, NRIP1, P4HB, TIMP1, SURF4, TNIK, PROCR, IFTAP, AZU1, ZEB2, PREX2, GCSAML, SMARCA2, HSPB1, DUSP6, POLD2, TTLL12, FKBP11, STOML2, CD34, CLEC9A, GMPR, CTNNBL1, APLP2, MANF, CYCS, SRM, RDX, NT5C3A, YBX3, NOP16, MGST1, CHST13, FKBP4, SERPINE2, IFRD2, ATP1B1, RPN2, LILRB2, TMED9, MRPS26, ADISSP, FGD5, TNFAIP2, DDX21, IKZF2, MRPL33, HMGN5, PDIA4, TNFSF10, ABHD14B, AVP, NLN, STXBP2, HLA-DMB, MLC1, MRPL41, FBXO7, SMIM10, TRH, GATAD1, PRDX2, STING1, MGST3, MYB, RUVBL2, MTARC1, CDC42BPA, F2R, FES, TFEC, TST, BST2, IL27RA, ADGRG1, CHPT1, MAN2A2, BOLA3, NICOL1, HOXA3, TARBP1, TMEM205, RAC3, NAALADL1, PTPN6, SLIRP, SIGLEC10, PTMS, RPN1, MFAP2, GPAT3, ANKRD27, IDS, RAB27B, QSOX1, NFE2, PRDX4, RGS18, IFI44L, ANPEP, RGS10, CYC1, SVOPL, CKB, DENND10, CDK4, NAPRT, PPIH, CLDN10, MYCT1, ZYX, PPFIBP1, ZBTB16, PDE6G, HLA-DQA1, CASP3, AGTRAP, CCDC85B, MAGED2, SLC38A10, CHID1, PGAM1, USP53, RABGAP1, MRPS15, MAST4, SUCLG2, PLTP, DEPTOR, XPOT, HLA-DOA, RAB3D, FKBP2, PABPC4, ANXA2, UBR4, HOXA9, AP2S1, NPW, PNP, SND1, SH3BP5, MRPL12, ZMAT1, ALG3, DTWD2, HMGA2, PRSS21, RRBP1, SEC61A1, SELENON, NLRP1, BSG, BMP2K, ITPR2, CFAP68, FAM20B, LTC4S, NBL1, PPIF, EMP3, ACSM3, ASRGL1, MAP3K1, STXBP5, CST3, NT5M, NUDC, SEC24D, TET2, YDJC, SSRP1, SFXN4, SEC11C, CD33, CLEC11A, ERG, TMED3, MICOS10, GUSB, EEF1E1, CMBL, SYTL4, CLDN15, IGFBP2, DAPK1, DKC1, NOLC1, EXOSC7, GPATCH4, ANK3, OPTN, CRHBP, FBL, DDOST, NMT2, YARS1, ESAM, LRPPRC, GBP4, KRT18, METTL26, DNAJC9, FRY, MMRN1, GIMAP1, MFNG, FAM162A, FKBP14, CD4, RIN3, CYTL1, AK2, SPOCK2, ABHD14A, TNFSF13B, MPO, HLA-DQB1, GPI, EXD3, PTPN7, CTNNA1, CD109, LIMS1, RBPMS, FXYD6, EBNA1BP2, TAGLN2, NPM3, UBA1, PRDX3, HYAL3, CD84, JAML, DLK1, CTSD, PSMB5, CPXM1, SOCS2, RAB7B, CTSG, FLNA, CRYGD, IMPA2, NCOA4, TM7SF3, ITGA6, CD164, PDCD5, PRSS57, KIT, SLC35D2, TTC27, BNIP3L, SNX5, PCLAF, TMEM147, GALNT1, IGF2BP2, MYCN, PCBD1, HEMGN, SLC39A3, GADD45GIP1, CLUH, PRSS2, MECOM, NPM2, VKORC1, ANXA5, RHOC, PLIN2, ALYREF, NOP56, AHCY, CALU, HYOU1, VASP, MINPP1, TOMM40, PTPRC, ST8SIA6, CPNE2, IRAK3, PARVB, HNRNPLL, CAVIN1, NTHL1, NPR3, HOXA5, PDZD8, PRTN3, STAT5A, FADS1, SORBS3, SLC27A5, ACAT1, TAL1, ATP6V0A2, INPP4B, HSPG2, TIMP3, TTLL7, CD37, MSRB3, TRIM24, HPGDS, MEST, GRINA, FUT4, HSPA5, GRB10, LDOC1, HOXB3, ACOT11, ITGB2, GATA2, DCXR, NDUFAF8, PROM1, CD55, MRPS34, CD302, SAT1, GNG11, AHNAK, PDLIM1, GRN, DTD1, SERPINB8, PSAP, CALN1, EIF4EBP1, MRC2, MBOAT7, CST7, CPA3, CITED2, MYC, IFI6, HOPX, RETN, LDB1, NDUFAF2, CAST, PIP5K1B, MDK, CLEC12A, NAA38, GSPT1, TPCN1, DUSP1, MRPL37, LYST, TENT5A, CLMB, CSRP1, DSG2, FNDC3B, CFH, PHACTR1, HDLBP, PRKAR2B, HLTF, HSPA9, VAMP5, LPCAT2, CD82, LAMTOR1, SLC27A2, ERN1, MRPL52, PRAM1, SERPING1, TOP1MT, CD63, SRPRB, GNAI1, CREG1, LYN, ELK3, TXNIP, TCF7L2, LAPTM4B, TOMM5, FAM43A, SPI1, H1-0, IMP4, NAA80, SDF2L1, EHD2, PPA1, HLA-DRB5, BLVRA, WDR18, KCNK6, RAPGEF2, SCN9A, CITED4, FAM117A, FSCN1, ANGPT2, SRGN, DCTPP1, ADA2, CAVIN2, RABL6, GSE1, GCHFR, RUNX1, LPIN1, GIMAP7, CALCRL, SPTBN1, TRAP1, ISOC2

Column: mmc8.xlsx-Table_S7A_Slingshot_clusters-Unnamed_24
Genes (577): TIE1, HDAC9, CLDN10, CFD, AHNAK, NAIP, NFIA, ERLIN1, STOML2, HLA-DOA, CCDC85B, NKG7, IDS, GIMAP7, TYROBP, FKBP2, TMEM147, STXBP2, NPM3, SYTL4, CAMKK2, ATP1B1, UNG, CAVIN1, PTBP1, IRF8, RUVBL2, ID2, DDOST, CD33, ADISSP, ERG, MECOM, SORBS3, LYZ, PSMB5, STING1, IFI6, MEF2D, CSF3R, CENPV, MTSS1, CNN3, HOXB3, GNL3, SEC11C, MRTO4, IQGAP2, PLCG2, CD37, SCN9A, SKAP1, TNFAIP2, MANSC1, RBPMS, VASP, MAST4, GBP4, PRDX3, LRPPRC, UROD, LAPTM4B, ANPEP, DST, QSOX1, ZMYND8, MFNG, CLDN15, TESPA1, MPO, NOLC1, NAGA, ACOT11, FARSA, BLVRB, UQCC2, NTHL1, HPGDS, MCRIP2, HGF, MATK, ALCAM, MMRN1, LTC4S, CDK4, CAVIN2, ABHD14A, NENF, NRIP1, SERPING1, HDLBP, JUN, CTSZ, CD4, FXN, CD164, ANXA2, NFE2, SND1, SH3BP5, LPCAT2, SLC27A5, MRPS15, IL17RA, PROCR, CLUH, MAPK12, VAT1, SPTBN1, NIT2, RFLNB, NOP16, ANGPT1, CD302, SPI1, IFRD2, PCBD1, EVA1B, TNRC18, GADD45GIP1, HSPA9, FBL, PRSS57, YDJC, KCNE5, MRPL3, PTMS, RAC3, ANTKMT, F2R, TNFAIP8, GCSAML, MRC2, TRIM14, ITM2A, CPNE2, HLA-DQA2, IL6R, MYC, ZNF467, PHACTR1, GGCT, HLA-DQA1, GSN, CSF1R, OBSL1, BEX3, FGD5, RHEX, EHD2, TGFBRAP1, TOMM5, GIMAP1, RGS10, SAMHD1, H1-0, CITED2, SLC38A10, RAB44, HOXA5, ADA2, RHOC, NOP56, FXYD6, CPA3, AZU1, KBTBD11, GPI, P4HB, CLEC11A, GPATCH4, CAST, ALDH1A1, GCSH, CEBPA, RAPGEF2, ALG3, TYMP, TRAP1, ZMAT1, LYST, RAB32, SLC39A3, GOLGA8N, YBX3, MRPL4, SERPINB8, HSPA5, TET2, ESAM, MYCT1, PBX1, ANK3, CTSG, LDOC1, CLEC12A, HOXA3, FKBP4, SFXN4, TARBP1, SLIRP, PIM1, CYC1, RUNX1, ABHD14B, PARP8, TOMM40, IL27RA, MICOS10, MLEC, BOP1, PPFIBP1, NFKB1, FNDC3B, RAB31, TUBA4A, HOXA9, CD63, EDEM3, ADAM15, AVP, MBOAT7, CSRP1, ANXA1, CALCRL, CNN2, LAMTOR1, CAT, OXA1L, GCHFR, CEBPD, FGL2, INPP4B, FADS1, TPP1, COL5A1, DTD1, MFSD1, EBNA1BP2, HERC5, PABPC4, DSG2, POLD2, NUDC, ICAM3, TIMM13, DCXR, ZYX, RAB7B, CEBPB, RNF24, SPNS3, GLIPR1, HLA-DMB, APAF1, LRMDA, LMO2, HMGA2, PPT1, SCPEP1, HSPA1A, CLEC9A, MYB, TFEC, MRPL12, FAH, FAM162A, MANF, S100A11, GATAD1, ZNF593, ACAT1, BOLA3, ATP2A3, HRH2, SLC35D2, CCDC88A, CD34, TMEM205, UNC93B1, MDK, MYDGF, NDUFAF2, PROK2, CMBL, TAGLN2, GRN, TRIM38, RAB13, RGS18, PRKCD, ELK3, EXOSC7, SMIM10, RAB11FIP1, ADAM28, MRPL23, LPP, MSRB3, GNG11, NOP58, VKORC1, LGALS1, FCER1G, FLNA, NME3, MLC1, NAA38, PNP, ARL2, ZNF33B, FAM107B, CITED4, TMEM163, NPW, FAM43A, BSG, PPA1, CREG1, MGST3, CPXM1, GATA2, DLK1, CYCS, SERPINE2, TRIM24, LRRC59, TNFRSF4, AP2S1, FES, NFE2L3, PRDX4, ZEB2, SUCLG2, NLRP1, B4GALT5, IMP4, CRHBP, WDR43, MEST, ODC1, PHB1, CD109, PRTN3, TRH, PRSS21, STT3A, BLVRA, ARPC1B, DUSP6, IFI44L, CKB, FOSL2, ADAM8, LILRB2, DNPH1, IRF2BP2, CTSD, ITGA6, RHOU, SRGN, LY86, TNFSF10, RPN1, PLEK, HYAL3, TTLL12, SESN3, PPIH, DUSP1, HYOU1, ZBTB16, OTULINL, STAT5A, EMCN, SMARCA2, CFH, TXNIP, GPR146, LCP2, MYO1F, MGST1, IMPA2, TNFSF13B, ASRGL1, STAB1, MYH10, NICOL1, EMB, IFI27L2, BRI3BP, DACH1, SLC75A1, IL18, GRINA, POU2F2, KIT, S100A6, WDR18, CLMB, VAMP5, FKBP11, GNAI1, NKAIN2, ALDH2, ISOC2, NAALADL1, RUVBL1, TMED9, BNIP3L, NDUFB9, DIAPH2, USP53, CALN1, SELPLG, HOXB2, PAK1, CFAP68, S100A10, DAPK1, NT5C3A, ICA1, MFAP2, SYNGR2, CD180, CTBP2, PPM1F, CAMK1D, DIPK1B, TCEAL4, EIF4EBP1, LPIN1, MRPL33, PRAM1, IRAK3, RABGAP1, XPOT, TAOK3, EIF4G1, ABLIM1, TIMP3, PHPT1, TFPI, SPOCK2, SVOPL, CHST13, CST7, IFTAP, FHL3, METTL26, HOPX, NBL1, LYN, COTL1, PSAP, DKC1, TMED3, MYCN, HTR1F, CTNNA1, SOCS2, AGTRAP, ADGRG6, PDIA4, HSPB1, HMGN5, SIL1, HEMGN, ST8SIA6, HLA-DRB5, NDRG1, CYTL1, TRIM8, JAML, COQ8A, TXNDC17, TLR2, PSMG1, CD84, SRPRB, TCF7L2, EMP3, MRPL37, MICOS13, PREX2, DDX21, MRPS26, IL1B, EEF1E1, GALNT6, CPVL, RAB27B, CHID1, PYGL, ANXA5, TENT5A, PARVB, OPTN, IGF2BP2, PROM1, RNASE2, LIMS1, TOP1MT, ADGRG1, DCTPP1, IGFBP2, NCOA4, PDE6G, SURF4, GPAT3, PRSS2, ZBTB8A, CMSS1, MAGED2, ACTN1, SSBP4, TIMP1, NDUFAF8, RETN, RRBP1, PGAM1, BEX2, SEC61A1, KRT18, PPIF, TASL, FCGRT, MCL1, PLD4, NPDC1, FUOM, AHCY, CRYGD, HLA-DQB1, SDF2L1, MEIS1, MTARC1, NLN, AK2, FAM117A, HCST, IFITM3, APLP2, PHACTR2, RDX, KIAA0930, NIBAN1, CST3, ITGB2, NME4, ARHGAP22, PDCD5, MRPL41, NPR3, FUT4, TIFAB, TM7SF3, ATP8B4, FOS, FSCN1, HLF, PTPN7, EMILIN2, RPN2, SRM, PTPRE, TSPOAP1, MLLT3, BST2, LRBA, PLTP, DENND10, NPM2, PTPRC, MRPS34, LYAR, NAPRT
